Paper: PMC8136174
Source: Rummagene, which extracts columns of genes from supplementary tables. Genes are given as human symbols even where the study used another organism, and not in the table's order.

Column: 13018_2021_Article_2464.nxml--Gene
Caption: 10 upregulated key genes and top 10 downregulated key genes (Table 7 and Table **8**)  Evaluation of the top 10 downregulated DEGs of the protein-protein interaction network by MNC centrality, MCC centrality, and degree centralityMAPK1FBXL4AKT2MKRN1FOXO3DCUN1D1GABARAPL2MAP1LC3BSIAH2UBE2H
Genes (8): FOXO3, TYROBP, FPR2, CXCR1, ACTB, MAPK1, CXCR2, FPR1

Column: 13018_2021_Article_2464.nxml--MNC_centrality
Genes (10): MAPK1, FOXO3, SIAH2, MKRN1, MAP1LC3B, UBE2H, FBXL4, ANKRD9, AKT2, GABARAPL2

Column: 13018_2021_Article_2464.nxml--MCC_centrality; 13018_2021_Article_2464.nxml--Degree_centrality
Genes (10): DCUN1D1, SIAH2, MAPK1, AKT2, UBE2H, FBXL4, FOXO3, MAP1LC3B, GABARAPL2, MKRN1
